Paper: PMC3795025
Gene lists read by software from the paper's tables and supplementary files (Rummagene). Names were converted to human gene symbols, whatever the organism studied; row order is not kept.

Column: pone.0077155.pdf-30-Unnamed_0
Genes (17): SYK MLKL RIPK2 STK26 TBK1 YES1 MAPKAPK3 TESK1 SLK PRAG1 TEC ULK3 TESK2 PKMYT1 PDGFRB TYK2 SRC

Column: pone.0077155.s001.pdf-5-Gene_symbol
Caption: Figure S1. ABL in vitro kinase assay. Figure S2. Ph+ ALL-specific kinome-wide drug-target maps of nilotinib, dasatinib, bosutinib and bafetinib displaying new and known targets. Figure S3. Hybrid drug-protein/protein-protein interaction networks of specific dasatinib binding proteins in the patient pool sample. Figure S4. Measurement of 3H-thymidine uptake in BV-173 cells. Figure S5. Measurement of 3H-thymidine uptake in Z-119 cells. Figure S6. Measurement of 3H-thymidine uptake in SUP-B15 cells. Figure S7. Measurement of cell apoptosis in BV-173 and Z-119 cells. Table S1. Molecular Characteristics of patient samples. Table S2. Mass spectrometry data for drug affinity pulldowns in BV-173 cells. Table S3. Mass spectrometry data for drug affinity pulldowns in Z-119 cells. Table S4. Mass spectrometry data for dasatinib affinity pulldowns in primary cells from Ph+ ALL patient pool. Table S5. IC50 values (in nM) of selected new drug-kinase interactions determined by in vitro kinase assays. Table S6. Mass spectrometry data for competitive drug affinity pulldowns in BV-173 cells. Table S7. Mass spectrometry data for competitive drug affinity pulldowns in Z-119 cells. Table S8. Eluate abundance scores A for each specific drug-binding protein identified in BV-173 cells. Table S9. Eluate abundance scores A for each specific drug-binding protein identified in Z-119 cells. Table S10. Gene copy numbers of the 11 Ph+ ALL disease genes as reported in the Cancer Cell Line Encyclopedia (CCLE). Table S11. Distances between each specific drug-binding protein and the deleted disease nodes within the Ph+ ALL disease-modified PPI network. Table S12. Expression analysis of BTK, LYN, ILK and TEC by qPCR in individual Ph+ ALL patient samples and cell lines.(PDF)  Click here for additional data file
Genes (349): FLT3 AP3S1 DDX46 PDCD10 PSMA6 ATP5ME HCK KTN1 YWHAZ LCP1 YWHAG YES1 CSK HSPA5 MYH10 CDK18 HSPA6 ENY2 NASP TPI1 CANX SFN ATP5MG CLTC CAP1 TMPO TNPO1 MIF PARVG H2BC12 TUFM SCCPDH ATP5PO ECH1 EPHB4 U2AF2 CTSB RPS4X YWHAH IGLL1 DCTN2 PUF60 MAP4K5 CCT7 CCNK PRKAA1 PGK1 P4HB PFN1 DPH5 DDX41 ATP5F1C CRTAP CKAP4 CAMK2G PDXK CLIC1 NUDT5 SF3A1 ENO1 ACTBL2 WDR77 FRK GFAP TPM3 SPTAN1 MAP4K2 RPS19 LDHA RPS3 EEF2 TBL1XR1 DNAJC8 MAPK9 PHF5A NUP210 CDK9 GRB2 MAP3K1 PHB2 CCT2 CHEK2 LCK AP2B1 AP2M1 FKBP11 SF3A3 SF3B6 PTK2B PSMA7 ST13 DPYSL2 UNC119 HSPA1B RPS25 SAMM50 EFTUD2 FLG2 HSPD1 SET PPAT P4HA1 CHCHD3 CTSD MCM4 NARS2 GCN1 REPS1 BMP2K TBK1 HADHB EEF1B2 MAP3K20 ACTR3 SUB1 LMAN1 NME1 STK10 LRRC59 GAPDH CDK13 GBE1 HSP90AA1 LUC7L3 SLC25A3 HNRNPK TEC ABI1 MAP2K2 PDIA3 PHGDH SIK3 NNT GTF2I DDX42 CPSF7 LYN VDAC1 CCT4 TKT EEF1G PDIA6 SIK2 TXN ANXA1 SF3B2 ENO3 MYH11 PRDX2 EZR PKMYT1 TAGLN2 STK26 LUC7L2 FECH PRDX1 IMMT AAK1 SNRPA1 SLC3A2 NUDT1 CAD CALR MAP3K3 SSB P3H1 GDI2 BLK PRKAG1 ATP5F1A IRAG2 UBA1 SUN2 TPM4 CLTA SPAG9 PRDX4 IRAK4 SPTBN1 EPRS1 SF3B4 SLC25A6 SSR1 ATP5F1D HSPA1L PSAP MAP4K4 SFXN1 H1-4 DARS1 MAP3K2 PDGFRB CAND1 VCP EEF1D DHX15 SRP9 PCBP2 DCK H2AC4 SF3B1 SLK NUDT21 DCD ALDOA ATP5PD SNRPD2 HMGB1 ILK MYH14 FES TUBA4B BTK DUT MAPK8 SAP30BP CFAP20 RPL36A LNPK HSP90B1 STMN1 YWHAE CCT8 PCMT1 RIPK2 DYNLL1 FASN ANP32A LDHB PGAM1 EEF1A1 BUB3 TCP1 LMNB1 PRDX6 CCT6A GCDH PPIA NMRAL1 RPS26 HSPA9 XRCC6 TMEM109 ULK3 TUBB VDAC2 CSE1L RAN POTEF PTK2 CFL1 RCC2 DCTPP1 PHB1 AP2S1 DEFA1B MYH9 ADK MDH1 RPS14 HSP90AB1 CYFIP1 FABP5 RSU1 SRC LRRFIP1 STOM KPNB1 SLC7A5 RPS18 RACK1 RPS7 S100A9 MAP2K1 PDE6D AP2A1 DDOST HSPE1 IKBKE S100A7 DSP RPS12 MYL12B STK24 PCNA FER APRT AP2A2 GANAB U2AF1 ARHGDIB RPN1 PKM GNB2 FAU ATP5F1B RO60 TRIM28 RNMT PEBP1 PCBP1 S100A8 TUBA1C MAP4K1 YWHAB LIMS1 PRDX3 CCT5 FYN PPIB TUBB4B ATP1A1 SYNE2 ATP5PB XK SF3B3 NQO2 TUBA1A HSPB1 RPSA YWHAQ MYL6 PAICS ERP29 PRKCSH HSPA8 DYNC1H1 TESK2 GAK IPO5 TPR GM2A STEEP1 RPN2 COQ8A CCT3 LIMK2 MOGS FLNA FLAD1 TUBA1B RPL23A PSMB3 CPSF6 MAPK14 LGALS3BP C1QBP SNRPD1 RPL22

Column: pone.0077155.s001.pdf-6-Gene_symbol
Genes (116): PKMYT1 MAPKAPK2 ABI1 BMP2K PDGFRB FYN AP2M1 HSPA1L LCK MAPK9 PPAT LIMS2 H1-4 HSPB1 GRAP ADK GAPDH FLAD1 TBK1 MYL6 HSPA6 GAK PDCD10 GRB2 TEC SIK2 BLK TYK2 TUFM IRAK4 CAMK2D TESK1 HCK UNC119 UBASH3B EPHB4 CSNK2B SUB1 PRKAA1 GFAP MAPK8 NUDT5 INPPL1 YWHAH FRK RIPK2 MAP4K2 ENO3 LDHB ULK3 ENO1 PPIB EPHB3 MAP4K1 YWHAE YWHAZ NQO2 SLK MAP4K5 CDK5 YWHAQ ABL1 IKBKE PAG1 YWHAB CSNK2A1 PARVG MAP3K20 YWHAG MAPK14 COQ8A STK26 SRC ACTB CYFIP2 CHEK2 TUBA1A MAP3K1 PRAG1 AAK1 MAP2K1 FECH MAP2K2 MAP4K3 MAP4K4 MAPKAPK3 CDK9 TUBA1C STK10 CAMK2B AP2A1 FER MAP3K3 CSK MAP3K2 ILK PTK2B LIMS1 MAP2K5 CAMK2G STRADA YES1 HSPA1B BRK1 ABL2 TUBA1B SFN H2BC12 CDK13 PTK2 RSU1 MAPK10 CSNK2A2 BTK LYN LIMK2

Column: pone.0077155.s001.pdf-7-Gene_symbol
Genes (108): GAK PDGFRB MAP3K3 YWHAB CDK13 YWHAZ BTK CHEK2 YES1 ACTB ACTC1 ILK RIPK2 SFN LCK TBK1 FER FLT3 MAP2K5 CPSF7 SLK PTK2 LIMK2 BMP2K MAP4K4 AP2S1 PHB2 DEFA1B POTEF STK24 TEC LUC7L2 MAP2K1 PARVG MAPK8 MAPK9 YWHAQ HSPA1B SIK3 CDK18 BLK RSU1 PPAT CDK9 CPSF6 MAP4K2 MAP4K5 FYN TUFM PRKAA1 GRB2 U2AF2 ABL2 LDHB AP2A2 CSK DCK TESK2 MAP2K2 PDCD10 HSPA1L IRAK4 MYH9 STK10 PTK2B MAP3K1 XK ADK UNC119 CAMK2G STK26 P3H1 AP2M1 SRC NUDT21 IRAK3 AP2B1 P4HA1 KDR FRK COQ8A FLAD1 EPHB4 YWHAH FES YWHAG PKMYT1 YWHAE FECH SIK2 REPS1 MYL12B ULK3 NQO2 AAK1 AP2A1 MAP4K1 NUDT5 MAP3K2 IKBKE HSPA6 MAPK14 LIMS1 MAPKAPK3 HCK LYN MAP3K20 GFAP

Column: pone.0077155.s001.pdf-9-Gene_symbol
Genes (143): BTK MAP3K2 YWHAB SIK2 GAK YWHAE CAMK2D HSPA1B LIMS2 CYFIP2 LIMS1 BMP2K IRAK3 YWHAG EPHB4 PARVG GAPDH TUBA1B ABI1 P3H1 H1-4 PDGFRB BRK1 CAMK2B MAPK10 MYL6 CDK5 AP2B1 MAP3K1 HSPA6 ENO1 SLK MAPK8 FES PTK2 PHB2 GFAP TUFM CSK CDK9 MYH9 STK26 LUC7L2 MAP4K2 DEFA1B RSU1 PRAG1 CSNK2B ABL2 ILK LYN ADK NQO2 TBK1 FRK MAP4K5 FLAD1 HSPB1 ACTC1 MAP2K1 SUB1 FYN H2BC12 COQ8A CDK13 FECH MAP3K3 SFN ULK3 RIPK2 PTK2B SIK3 MAPKAPK3 DCK ENO3 STRADA CAMK2G U2AF2 TESK1 MAP4K1 KDR AP2M1 CSNK2A1 MAP4K4 BLK CDK18 AP2S1 ABL1 TUBA1A CSNK2A2 UBASH3B IKBKE MAP2K2 PPAT AP2A1 REPS1 TESK2 CHEK2 TYK2 MAP2K5 P4HA1 MAPK9 NUDT5 STK24 YWHAQ HSPA1L NUDT21 LDHB LCK MAP4K3 SRC LIMK2 MYL12B FLT3 CPSF6 PKMYT1 GRAP TEC IRAK4 MAP3K20 UNC119 XK PRKAA1 TUBA1C PAG1 YWHAZ MAPKAPK2 CPSF7 HCK INPPL1 AP2A2 YWHAH GRB2 POTEF STK10 YES1 MAPK14 EPHB3 AAK1 PPIB FER PDCD10 ACTB
